Gene lists read by software from the paper's tables and supplementary files (Rummagene). Names were converted to human gene symbols, whatever the organism studied; row order is not kept.

Genes (23): ARRB2, CCL17, IRF1, IFNAR2, RAC3, ACTBL2, NFKBIE, CCL2, RHOG, MX1, CCRL2, NFKBIA, NFKB2, IKBKE, ISG20, ISG20L2, CDC42, ISG15, CXCL10, NFKBIB, CCL20, CX3CL1, PHF11
Column: 10495_2015_1172_MOESM1_ESM.docx-0-Gene
Caption: Supplementary material 1 (DOCX 20 kb)

Genes (23): ADCY6, ARPC5, MYH9, RHOC, ACTG1, CASK, ARRB1, ROCK2, ITGB1, ACTC1, RHOA, MYH10, ITPR3, AKT3, MAPK3, PDPK1, RRAS2, ACTG2, RAF1, MAPK1, PTGS1, GRK6, PTEN
Column: 10495_2015_1172_MOESM1_ESM.docx-0-Gene_1
Caption: Supplementary material 1 (DOCX 20 kb)

Genes (25): ATF4, MAPK8, NFKBIB, HSPA2, PRKCD, MAPK3, TRAF2, AKT3, CHUK, MAPK9, ATF7, PRKCA, FADD, FOSL2, TMBIM6, MAP4K5, CASP7, DAXX, ATF1, NFKB2, ENDOG, TRADD, MAPK1, NFKBIA, HSPA8
Column: 10495_2015_Article_1172.nxml--Genes
Caption: apoptosis-signaling pathway, 25 genes were significantly deregulated (FDR <0.05, PFC >2 or <−2) (Table **8**)  Apoptosis signaling pathway genes that affected by FIPVATF7TMBIM6PRKCDCASP7MAP4K5CHUKHSPA8FOSL2MAPK8AKT3PRKCAMAPK3MAPK9MAPK1ATF1ATF4DAXXENDOGHSPA2TRAF2NFKBIBTRADDNFKB2NFKBIAFADD

Paper: PMC7088095
